Paper: PMC7810372
Source: Rummagene, which extracts columns of genes from supplementary tables. Genes are given as human symbols even where the study used another organism, and not in the table's order.

Column: abc4897_Data_file_S3.xlsx-Sheet1-T_GENE
Caption: Data file S3
Genes (85): HSPA8, PDHA1, HSP90AA1, SOCS6, ECI2, CPNE1, ANXA2, HSPA9, HNRNPA1, NAA30, GARNL3, TMPRSS6, RPL24, TCOF1, CIC, ACSS2, GART, GSTO1, ANXA1, MRPL47, EIF4A1, CREBBP, HNRNPU, RBBP7, S100A11, PSME2, TXN, NPM1, RPL10A, EEF1G, SLC25A5, BOD1L1, ATAD3A, TMSB4X, HSPD1, RNGTT, PHF5A, NUCLEOLIN, CLIC1, RPS25, BCL9L, H4C1, NONO, KMT2C, H2BC21, DOCK7, BRD8, SON, RSF1, SLC25A6, RPLP2, EEF1A1, DYNC1H1, LDHA, ENO1, DLD, RPS29, ACOT9, RBM25, VIM, WDR75, CDK1, SFPQ, SMC3, PSMB3, CCT4, NCOR2, RBBP4, SHMT2, H3-3B, NUP153, NACA, NSD3, GAPDH, SET, C1QBP, NUDT21, HMGCL, IGBP1, NAA50, MYH9, PPIA, GOT2, NFRKB, KPNB1

Column: abc4897_Data_file_S2.xlsx-Sheet1-T_GENE
Caption: Data file S2
Genes (65): CEBPZ, TMSB10, PSME2, LDHA, WBP11, RSF1, NUCLEOLIN, ENO1, FBL, H2BC14, DBI, HSPA9, ACOT9, PFKP, H2BC21, PLIN3, ATAD3A, PPIA, CREBBP, PHF5A, ACTB, HNRNPA1, UQCRH, HMGA1, CPNE1, EEF1G, CCT8, KPNB1, ANXA1, EEF2, HSP90AA1, SLC30A5, S100A11, DOCK7, MYH9, HNRNPR, SFPQ, HNRNPU, GAPDH, SLC25A5, ACTR3, RPS27A, H3-3B, ALDOA, CALM3, TPX2, TUBA1B, H4C1, SON, NPM1, ZNF280D, CDK1, MEAF6, KRT8, BCL9L, EEF1D, VIM, CNN3, GART, SOD2, HMGN2, LBR, SET, HNRNPAB, PRDX1

Column: abc4897_Data_file_S4.xlsx-Supp_Table4-GENE_CODES
Caption: Data file S4
Genes (988): YWHAZ, PYCR1, PRDX2, HSP90AB1, ECI2, GLOD4, TRIP10, DUSP3, HYOU1, DPYSL2, DEK, PFDN2, UQCRC1, NADK2, CBR1, C4B, BSG, GMFB, IARS2, RPS7, CCT6A, ZMPSTE24, TXNL1, PDE12, MYL6, RPL14, NAMPT, RPL13A, EIF5A, RBM3, ALDOA, MDH1, LGALS1, PSMC1, STMN1, AP2B1, PLIN3, LRPPRC, OXSR1, RPL23A, SERPINB1, TIMM13, ACTR1A, EIF4A1, H1-2, POFUT1, GMPS, EIF5, MAT2A, STIP1, PYCR2, PPP1CC, CD44, ALDH18A1, STK26, HNRNPAB, SFN, CTSB, GGCT, PSMD1, CAPG, API5, HSD17B10, SNRPA, RAB11FIP5, IDH2, ATIC, PLOD1, ANXA4, RPN1, ALDH2, SDHA, SUCLG1, TXLNA, OTUB1, RPS19, S100A6, SUMF2, CALB2, RPS11, GPD2, TXNDC9, PDHA1, PSMD3, FLG2, MCAM, PSMB4, MYH6, PTPA, TNPO1, PSMD7, RPS13, RPL4, SMS, SLC1A5, FBL, PSMD11, HNRNPA1, LIMA1, PRMT1, XPO1, RPLP0, DDAH1, SUB1, MTHFD1, SDF2L1, HSD17B4, PCBP2, SAE1, RTN4, NCLN, PRPS2, FUS, ADH5, NNT, MIX23, DHX15, PDHB, ILF3, RDH11, EIF3F, DLD, MRPL11, SPCS2, YAP1, SPTBN1, NSUN2, HLA-B, S100A9, IMPDH2, BANF1, PTPN1, ELOC, PGD, RAB5C, ALCAM, ARPC5, PFDN1, SOAT1, GBE1, LMAN1, PFAS, PSAT1, PSMB6, TMED7, ACTR3, YWHAG, HPCAL1, AKR1B1, ACTN4, RBM14, PC, HNRNPUL1, SLC25A11, PDXK, CKAP4, NACA, GLS, CSDE1, NCEH1, NSFL1C, DCTN2, MVP, HSPH1, TBCE, HSPE1, PACSIN2, RCC1, FXR1, HMGB2, ACADVL, TAF15, PFKL, KRT5, HNRNPF, SH3KBP1, CAD, CAP1, UPP1, RPL31, PSME1, AK2, RPL35A, ACBD3, COLGALT1, RAB7A, YWHAE, RPL8, CYFIP1, RPS14, ENO1, UBQLN1, TMPO, SSB, PGAM1, FUBP3, PDAP1, UBA6, CAPN2, MAPRE1, ATP5PO, TAGLN2, H2AC14, VDAC1, AGPS, STAU1, BASP1, CKAP5, RPL28, PDIA6, PRKDC, AGK, PITRM1, HSP90AA1, GLRX3, PGRMC2, RPS9, SNRPD1, VPS26A, AIP, CAPNS1, RPL13, EIF3G, PSMC2, LTA4H, TRIM21, HADH, PLEC, BUB3, SLC25A6, P4HA1, GOT2, DYNC1I2, HADHB, CANX, EIF4B, PSMD6, ALDH9A1, NONO, STAT3, DDX3X, FARSA, COPB1, PSMD12, ARPC3, NUCB1, PTBP1, LDHB, TUBB4B, ECI1, SLC25A4, ADGRF5, SCO1, PDIA3, SCFD1, CPOX, TRIM28, NHERF1, TIMM9, RPA2, LETM1, RANBP1, SSRP1, RCC2, RPL19, SLC25A24, UBE2V1, EIF4E, CNN2, RPS25, MAP1B, MIF, IRF2BP2, HNRNPD, G3BP2, RAD23B, RPS15, ADSS2, SLIRP, ATAD1, REXO2, TPT1, HSP90B1, EPS8L2, AK1, SERBP1, OAT, RPA3, CPSF7, EEF2, CNDP2, TIMM44, DCD, PPIA, MAPK14, SEPTIN9, ADSL, RAB1B, AP3D1, SEC22B, GANAB, SRPK1, P4HB, HSPA4, PPP5C, ELAVL1, HRNR, SEPTIN11, FKBP2, KRT7, YWHAQ, ATL3, DDX5, PPIF, TKT, NUTF2, RDX, RAB11B, DSG1, PSMD2, RRBP1, PSME3, KRT16, SRI, ATP2B1, HARS1, LIN7C, CTNNA1, MYO1C, PAFAH1B2, TMEM43, CCT7, ACAA2, RAPH1, PITPNB, SLC2A1, PSME2, GPI, AK4, PRPS1, VAPA, RPL3, GCN1, VAMP8, IDH1, CALD1, PSMB8, TXNRD1, MYL12A, CCT8, NAA50, FAM3C, ADK, ATP6V1B2, GDI1, RPS28, PRSS1, GTF2I, RARS1, RPL23, PSMB5, PUF60, YWHAB, TBCA, ATP2A2, MYOF, CPNE3, M6PR, EIF3B, IQGAP1, RAB34, EEF1A1, ALYREF, RPL22, TTLL12, ATP5MG, RPLP2, EZR, PSMA6, CARM1, GSN, GRB2, TTR, PRKCSH, RPS10, DBNL, CCT2, RPL12, ELOB, RPS29, RPL7A, SUPT16H, MCM3, SAMHD1, PNP, PEBP1, HNRNPA3, LBR, RPL32, SRPRB, VDAC2, UQCRQ, NUDC, CMPK1, PCMT1, EEF1G, SRM, SSR1, RPL36, NPEPPS, VAMP3, CDK1, CCT3, SYNCRIP, RPL5, COPE, CYB5B, RPL35, EEF1D, TUBA1B, CLPTM1, SERPINB7, EFTUD2, PCNA, SEC31A, TOR1AIP2, GSTO1, LSM3, USP14, MATR3, PDCD5, IPO5, ATP1A1, GALNT7, WARS1, HBA1, DDX19A, MCMBP, NIT2, CLIC4, TOMM70, CUL4B, CRKL, RPL18A, ATP5PD, NUCLEOLIN, ALDH1A1, TMED10, ACADM, C11orf68, GAPDH, SBDS, TAP2, RACK1, PCYT1A, TMED4, PSMA7, IMMT, ERP29, FARSB, NNMT, LDHA, CNN3, MAP2K2, CZIB, PFDN5, ETFB, TRMT112, SMC4, STMN2, TOR1AIP1, SSR4, ANXA2, HNRNPH3, STOML2, CKB, DBI, NUCKS1, SF1, FKBP3, HIBADH, SET, PALLD, PTMA, MARCKS, PIN4, CD2AP, HMOX2, SFXN1, PSMA3, ICAM1, RPS4X, NUCB2, SKP1, FAU, DPP9, PPIB, ACSL3, CHLSN, EIF4H, COPS4, FLNB, RPL7, RHOA, MCFD2, RAC1, EIF3L, DNM2, GIPC1, COTL1, MMGT1, ATP5PF, PDIA4, OCIAD1, ST13, SFPQ, RAN, PABPC1, UQCR10, CALU, ECE1, TMOD3, LASP1, DDB1, GSS, PRDX5, UQCRB, CAPRIN1, NME2, ACTR2, GSTM3, PSMB1, HLA-DRB1, TOMM40, SLC25A22, EIF2S3, KPNA2, BLVRB, CSRP1, HINT1, TLN1, SLC25A1, KRT14, TPI1, ITGA2, TIMM8B, G6PD, EIF2S2, TWF1, RPS23, PRSS3, XRCC6, AKR1C3, KHDRBS1, SAR1A, HNRNPA0, DECR1, STT3A, LMNA, PGM1, IARS1, ARPC5L, TUBB2A, CORO1B, RAB2A, PAK2, H4C1, UBA1, RPL27, HNRNPM, NAP1L1, GLO1, LAP3, ACAT1, RPL29, DNAJC19, ARF6, OLA1, KRT1, MTDH, PPP1CA, PRDX3, TWF2, RPL21, MDH2, PRKACA, DNAJB1, SF3B3, RPS6, ERAP1, ERO1A, DSP, RNH1, TOP1, HSPA8, NDC80, LMAN2, CBX3, PLOD3, RAB6A, ESYT2, SEPTIN7, HLA-C, RPL26, SQSTM1, NDRG1, UPF1, SPATS2L, TUFM, PARK7, SRP54, SRP14, NUDT21, RPL11, RPL38, SF3A1, RALA, COX5A, CDC37, SOD2, TES, CCT4, TPM4, ACLY, SGTA, ANXA6, ASNS, SNX3, ANP32A, TARDBP, MLEC, PA2G4, CD74, EFHD2, C1QBP, SH3BGRL3, VAT1, RPS24, COPG1, THBS1, ACTB, UQCRC2, RPL37A, ABCF1, UBE2N, GDI2, NANS, NME1, CCT5, TXN, HDGF, CORO1C, KRT2, RCN1, RPS27A, RPS8, HUWE1, TGM2, MYH9, KHSRP, ACSL4, ACOT7, UGDH, GCLM, RPS21, RBM12, DYNC1H1, CTSD, SLC16A3, FN1, KRT19, KARS1, SF3B2, COX5B, SSBP1, DHX9, HADHA, HNRNPU, PLS3, KIF27, ALDH7A1, RPS5, RPL15, TAPBP, PDCD6IP, ERP44, EIF6, RPS3A, RPS16, PICALM, TPM3, RPS15A, OGDH, EPHX1, RPL9, FEN1, SRP68, EIF2S1, TMBIM1, APMAP, HSPA1B, SRSF3, TMX1, RPS3, APEX1, CERS2, PSMA5, NIBAN2, G3BP1, PPA1, ATP5F1B, EIF5B, PKM, CAST, H2BC14, YBX1, CACYBP, PSMC4, CYB5R3, LRRC59, ANXA5, KRT10, H2AC20, PHB1, RPL18, EIF3C, NUP153, MANF, HNRNPK, TOP2A, COX6C, SRP9, RPS27, ARCN1, UBE2C, DIAPH1, PAICS, HPRT1, TFRC, HNRNPA2B1, SERPINB9, FLNA, PSMD5, VPS29, RBM8A, HLA-DRA, PGM2, SND1, ACO2, FLNC, HNRNPC, FKBP4, PSMB2, MSN, PSMA4, EHD1, ITIH2, PHB2, CSTB, KRT6A, MCTS1, GNB2, RAB10, HSPA9, FAM50A, PDCD10, NOMO2, KRT18, TALDO1, HSPD1, MCM7, KIFBP, CTPS1, DPM1, CTTN, DNAJB11, EIF4G1, HNRNPL, TMED5, PGK1, RGS10, RPS17, PPP2R1A, ARPC4, FKBP1A, RUVBL2, PALM2AKAP2, UBAP2L, PSMA1, S100P, SNX2, ARHGDIA, ATP5ME, EEF1B2, RPS20, COX4I1, HSPA5, ERH, LARS1, HMGA1, ACO1, RPN2, RPL10, ADISSP, RAD23A, RTCB, GRPEL1, LACTB, SERPINH1, UGP2, TMSB4X, CALM3, PBK, DDOST, GLUD1, SCP2, CLTA, CTSZ, FH, RPL24, EIF1AX, GNAI2, DNM1L, CORO7-PAM16, CIRBP, HNRNPH1, ACTN1, PRDX1, RPL6, PFKP, RPL10A, ALB, HDLBP, RAC2, H3-3B, PSMC6, RPL17, ESYT1, ANXA7, TMED9, IPO9, TFAM, COPA, CAPN1, TARS1, SHMT2, FUBP1, LRPAP1, ISG15, HEBP1, ILF2, PDLIM5, SLC3A2, CS, DTYMK, TRAM1, SFXN3, EIF3A, TPD52L2, PABPC4, AIFM1, ARF1, ANXA3, JPT1, HLA-A, RPSA, RAB18, PRMT5, NUDT2, NPM1, WBP2, PPA2, TRAP1, CYC1, PSMD8, ZYX, CARS1, LONP1, NDUFAF2, ACTC1, PLOD2, RPL27A, ATP1B1, VCP, MAP4, EPRS1, MAT2B, SLC25A3, DDX39B, ARPC2, EIF3I, DNAJC8, SEC23A, AP2M1, ADPRS, CAPZA1, PARP1, TCP1, PGLS, ATP5F1A, VCL, U2AF2, XRCC5, YKT6, ANXA1, TXNDC5, KRT8, CAPZB, PFDN6, ECHS1, PYGB, ATP5PB, DARS1, EIF3D, SPART, KRT9, GNA11, TUBB, AHCY, EIF4A3, CALR, SH3GLB1, PHF6, RBBP7, DUT, FASN, ECPAS, CDV3, ITGA6, BCAP31, ITGA3, HSD3B2, SDF2, STXBP2, APOB, EWSR1, HDAC6, HK1, KPNB1, PFN1, VIM, SCCPDH, TXNDC12, EIF4G2, CLU, PARVA, USO1, RPS2, HSD17B12, NARS1, HMGB1, CLIC1, AHNAK, PRDX6, PAFAH1B3, CPD, ITGB1, PSMC5, GSTP1, AKR7A2, HSPB1, ARIH1, MYDGF, WDR1, HLA-G, RPS18, MKI67, PIN1, CPNE1, POLE3, PSMD13, ATP5F1C, CLTC, ARF4, PSMC3, S100A4, GART, LGALS3, CFL1, TFG, TCERG1, STRAP, UCHL3, HNRNPDL, CSE1L, BTF3, XPO5, CAT
